Source: Rummagene, which extracts columns of genes from supplementary tables. Genes are given as human symbols even where the study used another organism, and not in the table's order.

Genes (18): CST3 GFM1 PTPRA THY1 ATP1A2 NAPA ITGA7 GSK3B ACSL4 IVD EIF2B3 ECH1 MRPL24 HSD3B7 GADD45A AKAP11 SLC6A6 IRF3
Column: phy20001-e00005.nxml--Symbol
Caption: collaterals. Similar comparison of the molecules with the greatest fold changes in SHR (Table **5**)  Molecules with greatest fold changes in collateral expression in SHR with comparison to WKYCYP4A14AKAP11GADD45AEIF2B3NAPALOC686240MRPL24ACSL4GSK3BGFM1THY1ECH1HSD3B7ATP1A2IRF3PTPRASLC6A6ITGA7CST3IVD

Paper: PMC3831906
